Gene lists read by software from the paper's tables and supplementary files (Rummagene). Names were converted to human gene symbols, whatever the organism studied; row order is not kept.

Genes (9): C12orf57 C2 C3 C4A C5 C6 C7 C9 SUPT20H
Column: animals-11-01066.nxml--Calf
Caption: nursing (which is considered of utmost importance from a clinical perspective) are reported in **Table 3**  Time frame in minutes of periparturient parameters for each birth considered in the study. The length of Stage 2 comprises the appearance of the flukes to the birth of the calf. Stage 3 commences at birth of the calf and finalizes with the complete expulsion of the placentaC1C2C3C4C5C6C7C8C9C10C11C12C13

Paper: PMC8070475
